Paper: PMC11110951
Source: Rummagene, which extracts columns of genes from supplementary tables. Genes are given as human symbols even where the study used another organism, and not in the table's order.

Column: CAC2-44-584-s002.docx-0-B_cell
Genes (82): AADAC AKIRIN2 ALYREF ANGPTL4 ARHGAP23 ASAP3 BTLA C18orf21 C1orf35 CADPS2 CBX2 CCDC167 CCT5 CSNK2B CST6 CXCL9 CYBRD1 DACT3 DHFR2 DNAJB11 DNALI1 DNPH1 ECE2 EGFL8 EMP1 EPB41L2 FANCG FCGBP FGFBP1 FMO2 GAD1 GAL3ST2 GLIS2 GPR171 HINT2 HS6ST3 IL24 IL27RA JADE2 KLHDC9 KYAT1 LAMTOR5 LIPT2 LSM2 MT-CO3 MYDGF NFIX NTN5 NUCB2 OBP2A OGN OPA3 OR2I1 P2RY12 P2RY14 PDE1C PDIA4 PI3 POLR2H PSMB4 RAN RNF5 RPA4 RPS6KA2 RWDD2A SAYSD1 SCN1B SDR39U1 SOX2 SUMO2 TIPE3 TNS4 TRA2B TRMT112 U2SURP UBE2J1 UNC5C USF1 USP18 ZCCHC17 ZFYVE28 ZSCAN16

Column: CAC2-44-584-s002.docx-0-RP11-855A2_3
Genes (90): ADORA1 ANAPC15 ARHGEF26 ATP1A3 BFSP1 CACNA1C CACNA1I CBX7 CCDC34 CD40LG CLPTM1L COA4 COA6 COG1 CTPS2 CUTA CXCR2 DNAJB13 DNAJC19 DPM3 EID3 EIF4G2 ELK3 FBXO24 FZD5 GLO1 GLRX5 GMPR GTF2IRD2 HAX1 INTS6L ISYNA1 KCNS1 KCNT1 KCTD11 KLHDC3 LRRC19 LRRC45 LYNX1 MANF MAP2K6 MRS2 NAA38 NLRP12 NME7 NOL7 ORC3 PABPN1 PADI2 PAK1IP1 PDP1 PFN4 PGM3 PNMA8B POLE2 PPIL1 PTPRM PTRH2 RAD1 RANBP1 RARS2 RB1 RCN2 RFC4 RNF175 RRAD RSPH3 SDF2L1 SH3BP2 SHISA3 SLAMF1 SLC4A8 STARD13 STMP1 SYNC TBC1D22A TDP2 TMEM14B TSHR TTC7A TZMP1 UBL5 VAT1L VSTM2L ZBTB16 ZCRB1 ZHX3 ZNF385C ZNF738 ZNF780B

Column: CAC2-44-584-s002.docx-0-GNAS
Genes (75): ACSM3 ADORA3 ALG13 ALPL ANGPT4 ARHGAP35 ARID1B ATAT1 BOLA2B C1QL4 CCDC152 CD38 CH25H CLTA DERL3 EIF3K EXOC6B FANCB FLNC FSAF1 GALNT9 GALT GSDMA HGF HMGN3 IL34 ILF2 ISG20 ITGB8 JPT1 LMTK3 LOXL4 LRRC28 MAGEH1 MAGOHB MARCKSL1 MATK MRPL14 MRPL36 NCCRP1 NDUFAF4 NDUFC2 NUMBL NUP205 P2RX1 PLA2G2D PLEKHF1 PLPP5 PPIB PPM1G PPP1R14B PRDX5 PRELID1 PTPRD RBM34 RIN2 RRP36 RSPO4 RYR1 SEC14L4 SIGMAR1 SLC22A3 SLC46A2 SMUG1 SNRPA1 SNRPD1 SRP9 ST7L TAF13 TOMM5 TSPAN13 UNC119 YAE1 ZC3H15 ZNF93

Column: CAC2-44-584-s002.docx-0-APOL4
Genes (84): ACOT13 APEX1 ARHGEF38 ARRDC2 ATP5F1B ATP5PD AUH BHMT2 BLOC1S1 CACNA1G CATSPER1 CCDC80 CCDC9B CD27 CLDN6 COP1 CRB2 CSNK1G3 CXCL11 CYREN DXO ESCO1 FAM174B FBXO16 FCRL3 GBGT1 GRAMD4 GTF2H2 HAL HLA-DOB HPGDS JTB KCNJ15 KCNN3 LPAR3 LRFN1 LRIF1 LYPD6 LYVE1 MDN1 MEA1 MECOM MMP17 MRPL17 MSH5 NBPF10 NDUFAF8 NDUFB4 NEBL OBP2B PDE10A PGAP3 PLA2R1 PLCH1 PLPPR3 PRR3 PTGER3 PTPRU RNF144B SCN4B SELENOH SF3B1 SKP2 SLAMF7 SLC35A1 SLC4A11 SLC4A2 SNRPD3 SOCS7 SORCS2 STKLD1 SUB1 SULT4A1 SYNCRIP TNFRSF8 TOMM6 TRPV4 TSLIG3C TSPAN9 UBE2T UCK2 WNT9A ZCCHC24 ZNF292

Column: CAC2-44-584-s002.docx-0-IGSF21
Genes (76): ALOX12 AMMECR1 ANXA4 ANXA8L1 AP1S2 BAALC BRIX1 C17orf67 CABP4 CATSPERG CEL CHAD COL8A2 CSTF3 CX3CR1 CXCR4 CYP2R1 DDIT4L DDX1 DDX59 DMC1 ERVMER34-1 FAM8A1 FBXO27 FKBP3 GMNN HMCN2 HMGB3 HSPA8 IER3IP1 INO80C JCHAIN KCNA3 KLK4 LILRA2 LYG1 MCM3 MED20 MRAP2 MRPL3 NDUFV2 NME1 OST4 PARL PDE2A PDE7B PDIA6 PEX39 PFDN6 PPL PRIM2 PRKN PSMA1 PSMA6 PYY RAB11FIP5 RGPD1 SAPCD1 SH3PXD2A SLC12A9 SLC44A5 SNRPC SRSF12 SVIP TAF10 TAF11 TMSB10 TNS1 TPM3 TSLIG1 UNC5B UQCC2 WASF2 XKR9 ZBTB8A ZNF714

Column: CAC2-44-584-s002.docx-0-SRSF2
Genes (83): ANAPC11 ATP5MC2 ATP6V1H BAG2 C18orf32 CAAP1 CCDC102B CDH22 CHCHD2 COX20 COX7A2 CRYAB CXCL13 DAP DENND5B DNAJB7 DPY30 DUOXA1 ECI2 FAM120B GALNT10 GNG5 HMGN2 HNRNPC HSP90AB1 HSPE1 IP6K3 KIF26B KNTC1 KRT16 KRTCAP3 LAPTM4A LMO4 LPIN3 LYRM2 MAGEF1 MAP3K13 MAPT MEI1 MEIKIN MIF MRPL2 MRPL9 MTCL2 MYCN NDUFS3 NNT NOP58 ORMDL1 PRSS1 PSMA2 PTGER2 PTK6 PTPN2 PYGB RPL39L RPP21 SAA1 SCN7A SDCBP2 SLC38A4 SNX14 SPOCK2 SRL SSBP1 STAC2 SULT2B1 TARS1 TENT5C TLL1 TMA7 TMEM258 TMSB4X TPGS2 TPMT UBD UPK3B WFIKKN2 XBP1 ZFHX4 ZNF121 ZNF397 ZSCAN1
